Paper: PMC8375180
Source: Rummagene, which extracts columns of genes from supplementary tables. Genes are given as human symbols even where the study used another organism, and not in the table's order.

Column: 13073_2021_945_MOESM1_ESM.xlsx-Table_S6-Cancer_Predisposition_Gene
Caption: high-quality CNV data from multiple sources including dbVar [30] (https://www.ncbi.nlm.nih.gov/dbvar/), ClinGen [20] (https://clinicalgenome.org/), DECIPHER v**1**  Additional file 1. Table S1. The sample information of the natural population collected from dbVar and DGV. Table S2. The 19,575 CNVs from dbVar used for model training. Table S3. The 8966 CNVs used for model validation and 22,976 likely pathogenic, likely benign, or uncertain CNVs used to quantitively measure the pathogenic effect from ClinGen and DECIPHER. Table S4. The 30 predictive features used by XGBoost algorithm. Table S5. The 1666 CNVs with a definite phenotype from DECIPHER database. Table S6. 32 CNV losses with a definite phenotype from DECIPHER, which were located in 8 tumor-suppressing cancer predisposition genes (CPGs), including APC, CDKN2A, CHEK2, NF1, NF2, RB1, TP53, and TSC2. Table S7. The coverage of the unified CNVs on the chromosomes of the human genome
Genes (7): APC, CDKN2A, CHEK2, NF1, RB1, TP53, TSC2
